Paper: PMC7304355
Source: Rummagene, which extracts columns of genes from supplementary tables. Genes are given as human symbols even where the study used another organism, and not in the table's order.

Column: MCS004721Sja.nxml--Gene
Caption: predicted by in silico models to be damaging to the function of that gene (**Table 1**)  Variant discovery by whole-exome sequencing (WES) in Family 23538RAB3GAP1ITPR1FLNBHTR1BEPHB6DLGAP2LAMC3AAASSCN4APTPRT
Genes (10): HTR1B, AAAS, ITPR1, DLGAP2, RAB3GAP1, LAMC3, PTPRT, SCN4A, FLNB, EPHB6
